Paper: PMC12034574
Gene lists read by software from the paper's tables and supplementary files (Rummagene). Names were converted to human gene symbols, whatever the organism studied; row order is not kept.

Column: CTM2-15-e70315-s001.docx-2-Reported_TFs_in_BMDM_from_CHIP_atlas_1
Genes (7): ADNP, ATF3, CEBPD, JUNB, JUND, STAT1, USF2

Column: CTM2-15-e70315-s001.docx-2-Reported_TFs_in_BMDM_from_CHIP_atlas_2
Genes (8): BRD4, ELF1, ELF4, IRF1, IRF3, IRF9, STAT2, STAT6

Column: CTM2-15-e70315-s001.docx-3-Regulon
Genes (5): CEBPB, IRF2, STAT1, STAT2, TMEM11
